Paper: PMC13781683
Gene lists read by software from the paper's tables and supplementary files (Rummagene). Names were converted to human gene symbols, whatever the organism studied; row order is not kept.

Column: table2.xls-Sheet0-2000-2025_QIAGEN_All_rights_reserved
Genes (9): ACTC1 VCP SOD2 GSTA5 ACTA2 RRAS MGST3 GSK3B ACTA1

Column: table4.xls-Sheet0-2000-2025_QIAGEN_All_rights_reserved
Genes (5): DMAC2L ACO2 OGDH NDUFB5 SOD2

Column: table5.xls-Sheet0-2000-2025_QIAGEN_All_rights_reserved
Genes (7): ACTA1 GSK3B ACTA2 PARVA ACTC1 MYL2 MYL6

Column: table6.xls-Sheet0-2000-2025_QIAGEN_All_rights_reserved
Genes (7): ACTA2 ACTC1 ACTA1 GSK3B MYL6 MYL2 CAMK2A
